Gene lists read by software from the paper's tables and supplementary files (Rummagene). Names were converted to human gene symbols, whatever the organism studied; row order is not kept.

Genes (7): CCR7, MBL2, CD8A, CXCR5, CD4, CD28, FAS
Column: main.nxml--Antigen
Caption: NOTE: **Table 1**  Antibodies Used in Flow Cytometry PanelMBLCXCR5CD3CD4CD8CD28CD95CCR7Live/dead

Paper: PMC6816036
